Source: Rummagene, which extracts columns of genes from supplementary tables. Genes are given as human symbols even where the study used another organism, and not in the table's order.

Genes (111): ADARB2, AGAP1, AGXT2, AKT3, ARHGEF28, ASIC2, ATOSA, ATP8A1, BRAT1, CACNA1C, CACNA1E, CDH1, CERKL, CRACDL, CSF1R, CSMD2, CSRNP3, CSTPP1, CUTA, DCC, DLEU7, DYNC1LI1, EEFSEC, EEPD1, EHHADH, ELMO1, EMCN, ETF1, FAF2, FAM184A, FBXL13, FBXL20, FHL1, FNDC3B, FOCAD, FOXP2, GABRG3, GATB, GGT1, GRAMD2A, GRID1, GRIN2A, GRIN2B, GRIN2D, HACD4, HDAC6, HGSNAT, HTR7, IL1RAPL2, KCNQ5, KIF11, KIF26B, KPNA3, LDLRAD4, LEPROTL1, LRP11, M1AP, MAGI2, MAPK14, MARCHF3, MECOM, MGAT3, MTRF1L, N4BP2, NAALADL2, NBAS, PARD3B, PDE1C, PPP1R9A, PTMS, PTPRD, RAB11A, RAB38, RAD52, RIGI, RPH3A, RPS6KA2, RTN3, SCAMP5, SEMA5B, SGCA, SHLD1, SLC22A23, SLC25A20, SLIT3, SNTG1, SOS2, STK10, TAFA4, TEC, TENM2, TIAM2, TMEM182, TMEM63C, TMPRSS5, TOP6BL, TRPM7, ULK4, VAPB, VWA7, XIAP, ZBTB7C, ZFHX3, ZFPM2, ZFR, ZFYVE9, ZMIZ1, ZNF280C, ZNF638, ZNF77, ZSCAN12
Column: mmc2.xlsx-gRNA5-Gene
Caption: off-target cleavage sites: for gRNA5 167 off-targets common in 2 CIRCLE-seq replicates (Figure 6A; **Table S3**)  Table S3. Off-target sites identified by CIRCLE-seq for gRNA5 and Cas9 nucleaseChromosomal coordinates are listed, followed by the CIRCLE-seq read count for each site for two replicates, the off-target sequence, number of mismatches, bulge mismatch sequence, score for the off-targets with bulges, and annotations according to Ensembl as gene and region

Genes (326): ABCA1, ABCC2, ABCC4, ABCF1, ABCG2, ABTB2, ACOT7, ACTR2, ADCY7, ADD2, AKAP10, AKAP19, AKR1D1, ANKRD7, APPBP2, ARFGAP3, ARFGEF1, ARHGAP10, ARHGAP22, ARHGAP42, ARID2, ARSG, ATP11A, ATXN2, ATXN7L1, AUNIP, BAZ2B, BBS7, BFSP1, BLTP3B, BMP8B, BMPR2, BTBD9, C14orf132, C16orf95, C1orf21, C2CD2, CALCR, CAMK2B, CATSPERT, CBFA2T2, CCDC30, CCDC73, CDH12, CDR2L, CELF5, CHRM3, CLIP2, CLOCK, CNIH3, CNTNAP5, COL5A2, COL6A3, COTL1, CPA6, CRISPLD2, CRTAP, CSTPP1, CTDNEP1, CTNNA3, CUX1, CUX2, CYFIP2, DAB2IP, DCAF6, DCLRE1C, DEF6, DENND5A, DESI2, DIAPH3, DLG3, DLGAP1, DNAH12, DOCK4, DOCK5, DPP10, DSC2, DSG1, DYM, DYNC1H1, DYSF, ECT2, EDIL3, EFCAB13, EFNA5, EFR3B, EHBP1, EMILIN2, EML6, ENPP1, EP400, ERBIN, ERC2, ERCC3, ERMP1, EXOC6B, EYA3, FAM120B, FARP1, FBXL20, FCHO1, FGD3, FHIP2A, FKTN, FNBP1L, FOCAD, FRMD4A, FRMD5, FRRS1, GALNT8, GLRA2, GMCL1, GPC5, GPR137B, GPR176, GRB10, GRID2, GRIN2A, GSK3B, GTF3C2, HBS1L, HDGFL3, HDLBP, HEATR5B, HELB, HIBADH, HIPK2, HPS4, IGF2BP3, IL5RA, IQGAP1, ITCH, IZUMO2, KDM2B, KIAA0319L, KIAA1217, KIAA1549L, KLF3, L2HGDH, LAMA3, LCT, LDB2, LGR6, LMLN, LMTK2, LRBA, LRCH3, LRIG2, LRP1B, LYPLA1, MAB21L3, MACROD2, MAP3K13, MAP3K15, MAPK10, MAPK8IP3, MARCHF5, MATN2, MB21D2, MBTPS2, MCC, MED13, MEI1, MEX3D, MICU1, MMD2, MRRF, MS4A12, MYH11, MYH14, MYLK3, MYO16, MYO5A, MYO9A, MYOF, NBEAL1, NCOA3, NCOA7, NDST3, NIPAL3, NKAIN2, NMNAT2, NOL4, NOLC1, NOX5, NRG3, NTN1, NUCB2, NUDC, NUP107, NUP98, OCIAD2, OGG1, ORAI2, OSBPL10, OXCT1, PAAF1, PARD3, PBX4, PCDH15, PDAP1, PDE4D, PDSS2, PGPEP1, PHACTR2, PIK3CD, PITPNC1, PKP2, PLA2R1, PLB1, PLCL1, PLEKHB2, PLXDC2, PMS2, PNPT1, POLK, PPP1R12B, PRKCH, PRKD2, PRKN, PRR16, PTPN14, PUS7, PXT1, PYGB, R3HDM2, RAB27A, RABL6, RAF1, RAPGEF4, RARS2, RBFOX1, RBPJ, RCOR1, REEP3, RERE, RFX7, RGL1, RGS22, RNF130, RSPH14, RSPRY1, RUNX1, RYR1, SC5D, SEPTIN9, SERGEF, SERPINE1, SFI1, SGK1, SGK3, SH3RF1, SLC13A3, SLC16A7, SLC35F1, SLC37A3, SLC5A11, SLCO4C1, SMG6, SMURF2, SND1, SORCS1, SOX5, SOX6, SPIDR, SPIN1, SPOCK3, SPPL3, SREK1IP1, SRP9, STK3, STK31, STK38, STOX1, STOX2, STRBP, STX17, STX18, STX1B, STX8, STXBP5L, SUMO1, SV2B, SYN2, SYNE1, SYNPR, SYT11, SYT12, TAF4B, TBCCD1, TCN2, TDRD5, TECRL, TEX30, TFAM, TGFBRAP1, THSD4, TMC2, TMEM209, TMEM230, TMEM59, TNRC6C, TRAK1, TRIM9, TRIP12, TUSC3, TUT4, UBE2E1, UHRF1, UPRT, USPL1, UTP6, VPS13B, VPS26A, VSTM4, WDR87, XPO1, ZAN, ZNF219, ZNF438, ZNF789, ZNF844, ZNF862, ZNF883, ZPBP, ZSWIM4
Column: mmc3.xlsx-gRNA8-Gene
Caption: 6A; Table S3; and for gRNA8, 421 off-targets common in both replicates (Figure 6B; **Table S4**)  Table S4. Off-target sites identified by CIRCLE-seq for gRNA8 and Cas9 nucleaseChromosomal coordinates are listed, followed by the CIRCLE-seq read count for each site for two replicates, the off-target sequence, number of mismatches, bulge mismatch sequence, score for the off-targets with bulges, and annotations according to Ensembl as gene and region

Paper: PMC8116578
